Paper: PMC12839556
Gene lists read by software from the paper's tables and supplementary files (Rummagene). Names were converted to human gene symbols, whatever the organism studied; row order is not kept.

Column: clinpract-16-00020.nxml-Table_1-Proteins
Genes (19): PTPRC, ARID1B, INSM1, PMEL, CD99, SMARCA4, DES, KIT, MYOG, MME, SMARCB1, NUTM1, PMS2, ARID1A, MSH6, SALL4, BCOR, CD34, WT1
